Paper: PMC13648285
Gene lists read by software from the paper's tables and supplementary files (Rummagene). Names were converted to human gene symbols, whatever the organism studied; row order is not kept.

Column: v1.xml-Table_1-Gene
Genes (5): BAX BCL2 CASP9 MDM2 TP53
